Paper: PMC8975251 (part 4 of 4)
Gene lists read by software from the paper's tables and supplementary files (Rummagene). Names were converted to human gene symbols, whatever the organism studied; row order is not kept.

Column: NIHMS1784575-supplement-Supplementary_Tables.xlsx-Table_S20_NMR_clocks-flank_geneIds
Caption: We obtained methylation profiles of 382 DNA samples derived from 11 NMR tissues (**Supplementary Table 1**)
Genes (178): KLHL29, MAF, NPAS3, ARID5B, POU4F1, MAP2K6, ZNF536, SNX1, MAPRE3, FGF7, SHOX2, C6orf62, SRRM2, JADE1, RBFOX1, FST, SOCS7, DGKB, KCNG3, CHD4, CMIP, APPBP2, TRIM8, ID1, RNF220, TRIB2, RNASEK, AGAP3, ZSWIM6, NFYC, PRPF39, CPEB4, MDGA2, WRAP53, CDH7, PITPNM3, ANAPC16, LINGO1, HES1, SLC44A2, AGO3, FBXO33, VSX2, HIVEP3, DMRTA2, HOXB8, MEF2C, HOXA7, NAXE, LMO1, KLF9, FOXA2, PAX7, PDK4, DUSP6, ZSWIM8, NDP, ACVR2A, LMX1B, HOXC12, TTLL12, POLG, FIGN, SLC32A1, ME3, JMJD1C, CA10, CDH8, LRRTM1, ERI3, TWIST1, ADGRL1, RELN, DBX1, DAZAP1, SOCS3, BTRC, ZBTB10, EGR3, HAND2, OPCML, LAMC1, LHFPL4, BEND5, PRRC2C, KLHL14, SALL3, RHBDF1, NHS, ADRB1, KLF7, KCNH1, PURA, OTX1, ZBTB20, VGF, GRIN2B, CDIN1, SPRED1, IRX3, ZNF143, DPYSL2, CDC27, MSL1, PBLD, TENT5A, FGF9, FGF14, ALOXE3, HIVEP1, RERE, NFX1, ENOX1, SLC17A6, CALCOCO1, SPTBN1, POU4F2, HAPSTR1, LHX2, HOXC11, ESRRG, COL5A2, MNT, ANAPC5, SLC6A5, WNT3, SLC25A12, CNOT6L, KDM6B, IGF1R, PRDM13, KIF26B, MN1, GLYCTK, HOXC6, ST8SIA4, HOXC8, TLX3, SKIDA1, CADPS2, NLK, PCDH7, SCRT2, GABRA4, ATP5F1B, ZNF574, NAA30, ADAMTS6, LTBP3, PRDM16, IGF2BP3, AUTS2, AP3B1, ABCC4, DGKH, ACACA, PAPOLG, DENND1A, PBX1, ZC3H3, SFSWAP, HOXD12, SLC7A8, CELF4, CAMKMT, ZFHX3, FKBP5, EXT1, FEZF1, PRKCE, FAM120A, ISL1, FOXP4, ZNF608, UNK, PTGER3, GPR6, SLC2A12
